Paper: PMC10243086
Gene lists read by software from the paper's tables and supplementary files (Rummagene). Names were converted to human gene symbols, whatever the organism studied; row order is not kept.

Column: 12894_2023_1275_MOESM4_ESM.xlsx-venn_intersectGenes-Table_S2_venn_intersectGenes
Caption: We downloaded mRNA expression data of **4**  Additional file 4. Table S2_venn_intersectGenes
Genes (76): CKM ACSL4 QPRT GSTM4 OAT GSTM5 GPX2 ACSS3 CDO1 AOX1 GPX3 CA3 ALDH3B2 FADS2 MAOB CHIT1 GSTM2 ISYNA1 HAAO PLA2G7 PYGL ENTPD5 RRM2 AKR1B1 PIP5K1B ALDH1A2 ENTPD3 AOC3 CA14 CYP3A5 ALOX15 ALDH1A3 PTGDS ETNK2 LPCAT2 ASPA ALDH3A1 PDE7B PTGS1 PIK3C2G GSTM1 RPE65 PTGIS GGT6 CKMT2 ACSM1 UGT2B4 ME1 PTGS2 ADCY5 MBOAT2 NPR2 NT5E HAGHL CES1 CYP2J2 GSTP1 DPYS GPX7 AOC1 INMT GSTM3 AK5 TK1 CA12 ALDH2 GMDS PLA2G2A CERK PDE5A PYCR1 CD38 PLA2G4A PYGM PNMT GATM

Column: 12894_2023_1275_MOESM3_ESM.xlsx-TCGA-PRAD_limma_diff-Table_S1_TCGA-PRAD_limma_diff
Caption: absolute log2 (FC) > 1 and adjusted P-value < 0.05 (Fig. 1A, Additional file **3**)  Additional file 3. Table S1_TCGA-PRAD_limma_diff
Genes (995): PNMT SSPN SOSTDC1 SAMD5 SPARCL1 HPN CAP2 KLHL14 HFE SPON2 KRT14 NCCRP1 CLVS2 DIXDC1 EPCAM TACC1 HSPB8 METTL24 ANO5 TDRD1 CXCL11 PRAC1 GGT6 KLK4 SMKR1 CLEC3B FOXQ1 BOP1 APOBEC3D ADRA1A COMP DMD GNG13 CYP4F22 FCGBP DPYS FZD8 ANGPTL1 SLC26A3 SYNM GDF10 AFAP1L2 KRT23 ANKRD34B CLCA4 SEC23A KCNK3 CPNE7 TCEAL2 RBMS3 SACK1B RAB34 GNAO1 RASL12 CD177 CAPN6 CCDC69 EZH2 PAQR8 PDE7B AQP2 PALLD H3C10 CYP2J2 CDC42EP3 TP63 FHL1 SYNPO2 GNAZ AK5 NDNF ETNK2 CALML3 EVX2 MUC15 SEMA5A CHGB LARGE1 ANGPT1 UBXN10 MAP3K20 SRPX ITGA2 ASPA TMC5 TMEM178A NT5E TK1 UCN ISYNA1 CCND2 SH3RF1 NSG1 ST6GALNAC2 MXRA7 ITGB6 ACSM1 RHOB GCNT4 TMEM158 RND2 SGCA MAP1A CRYAB SCGB3A1 LMOD1 CHST2 CSRP1 PDLIM5 MEIS2 MME PLA2G2A ANXA1 SNAI2 ATP1A2 NEK5 NR4A3 TMEM238 AMOT DTNA LPAR1 DYNC1I1 QSOX1 PNMA8A ASPN CCDC8 HSPB3 C3orf70 TSHZ3 HOXB13 LUZP2 CD38 DDR2 CD200 PRICKLE2 QPRT SPOCK3 C19orf33 CRTAC1 GDPD1 DNAAF9 MARCKSL1 ADAM2 ATCAY TWIST1 TIMP3 EMX2 PIP5K1B NYNRIN CA12 DUSP4 IER3 ST6GALNAC4 SGCE TRPM4 CACNA1D ESRP2 APOBEC3C FAT2 SLC14A1 MCF2 CDO1 CYP4B1 ATP2B4 H4C4 PYGM MR1 RRAS APOBEC3G PGM5 NEFL KLK2 WFDC1 MYOCD PRDM8 SCARA5 CCDC80 TGFBR3 BMP5 S100A16 SERPINB11 RAB7B HEPH ROBO1 DGLUCY TWIST2 NEFH DLK2 F5 HES4 CAMKK2 FABP3 CKM COL17A1 CAV2 MECOM PLAAT5 LGALS3BP FLNA HOXC4 H2BC26 PIK3C2G NDRG2 FUT3 LFNG KLK3 GATM ECRG4 SP5 NELL2 ETS2 FAT3 DMKN MUC4 ARHGDIG ADAMTS5 BAIAP2L2 CST2 EFEMP1 PHGR1 EDIL3 CLCA2 DBNDD1 ATP8A2 PRAC2 FADS2 MAMDC2 FOXD1 SGCB RBPMS MYL9 CKMT2 NDRG4 ALDH3B2 PODXL2 DNAH8 EPHA10 TENT5B ALOX15 ID3 POPDC2 MYLK SMTN AQP5 GNAL HOXD13 GDF15 NUP210 RNF157 CSTA GMDS KANK2 RSPO3 MYL1 PENK BICD1 NDP VSNL1 CASQ1 GPRC5B ARHGAP20 ALDH1A2 MAMLD1 FGF7 TRIM29 ACSF2 GLIS1 GPR161 GSTM3 JAZF1 TBX5 FAM222A SLC5A8 PPP1R1A SCARA3 PLBD1 ACTA1 SNX7 SLC34A2 TES PCDH10 PROM1 ABO BIK FAM162B MRPL41 CAVIN1 TPM1 TCF7L1 ACSL4 RGS11 FOLH1 TIMP4 PTP4A3 GCNT1 INAVA EMILIN3 NAV2 CLDN2 LY6D PRIMA1 VTCN1 OAT PRRG4 P2RX1 SAMD12 PLP2 GPX7 PRR7 CAMK1D KRT4 ARHGEF25 MESP1 PATE4 SERPINA5 CALD1 CCBE1 SBK1 CACHD1 PPP1R12B CAVIN2 GATA3 PRKCA STAC OGN ALDH1A3 FFAR2 AVPI1 STK26 ITGA9 PROK1 CD40 PDLIM7 NUDT8 FRMD6 MRGPRF NXPE4 LIMS2 FHL2 FAM110C HJURP CLDN3 NTN4 COL2A1 MBOAT2 LTF NKAPL KCNG3 CGREF1 CXCL13 VWA5A PATE1 TLR3 TCEAL7 WIF1 NEXN NEURL1B TBX4 POF1B SAPCD2 LDB3 CCDC154 ZNF154 SCNN1G NLGN3 MEIS1 NCS1 CPAMD8 GJB5 CEND1 CNTN1 TNS1 PIK3R1 ALDH2 HSF4 SPDEF RGS10 JPH4 DLX1 RBP1 LURAP1 GJB1 FILIP1L PPP1R14A FERMT2 NUDT10 TGM4 GATA5 IGSF1 TMEM100 SLC39A2 CPA6 PDLIM1 NTF4 OLFML2A PPP1R3C KRT13 B3GNT3 H2AC25 FEV CLIP4 SLC45A3 GSTM5 BEND4 SYNC ZNF516 GALNT7 IGF2 NKX2-3 COL10A1 CCL18 ITGB3 LAMB3 C8orf88 PALM3 TPRN ACTG2 TMEM132C KCTD14 LMO3 SEMG1 VGLL1 PEG10 KCNJ8 CA14 SPMIP5 ITGA8 NETO2 MCC STOX2 DUS1L SPART DNAJB4 EDDM3A LSAMP OR51E1 HSPB6 ZNF185 DDIT4 MAP1B RASL10B BCL2 ACTC1 UBE2C DCN HACD1 THBS4 SLC25A10 PNMA1 EHD2 EDN3 HSD17B13 GLIS3 VSTM2L COX7A1 ATP1B1 HOXD11 SLC45A2 ODAM AKR1B1 HOXB2 LGR6 H1-4 TNS4 EFNB1 CLU TSPAN18 SGK1 KRT17 PHYHIPL SP6 VSIG2 GJA1 BMERB1 KIAA1210 BMP7 SVIL FNDC10 LRRC56 CLIC4 CHRDL1 FZD7 FLRT3 ATAD3C EFS MYOF H2AC17 HIF3A B3GALT2 ALDH3A1 AKAP19 ARHGEF40 PGAP4 HOXC6 ENTPD3 OLFM4 GPRASP1 ITGB8 CREB3L4 PLS3 KRT5 RNF112 DNAJC15 ALDH1L2 RCAN2 RAB26 PLEKHA2 H2AC8 ANXA6 ARFGEF3 ATOH8 TINAGL1 RBPMS2 SLC19A1 PMEPA1 PSCA LRCH2 TMEM252 MLC1 ATF3 PIP PAK3 CPXM1 COL23A1 TMT1A CARTPT LGALS3 SLIT1 S100A6 S100B PDGFD PCSK6 AMACR EDNRB SPATA18 TGFB3 EDNRA ITIH5 APOC1 COL4A6 BEX1 RAP1GAP CYP3A5 DNAJB5 SLC16A5 DUSP2 SORBS1 FBXO17 KCNAB1 MSLN FGFRL1 GPX8 KCNMA1 SCGB2A1 ANO6 STEAP1 GABRB3 CRACR2B KCNJ5 CPLX1 SLC24A3 BHMT2 FOXA1 SLC43A1 NID1 PRR16 RGN RASSF5 BEND5 APOE DPT TAGLN DUOXA1 C12orf75 FAM107A PYGL ZP3 CFL2 GPR160 CPED1 TP53INP1 TOP2A PDGFC LRIG1 AJUBA CXCR2 KIT MEX3A C2orf72 NKX3-1 SERPINB5 PGF EFHD1 LIX1 RPL22L1 HBB H4C5 ASPHD1 ETV5 TMEM200B SRD5A2 MAPK8IP2 LYVE1 HSPA4L TSLP CRISP1 LRRC26 EYA4 PLN ME1 MATK SLC7A4 MFSD2A EPHA2 CERK PLP1 RASL11B MBNL2 MAOB SRARP MS4A8 TGM3 NCAM1 MET SNCG INMT PDIA2 UNC5A FASN PDZRN4 SOX15 TRIB1 SERPINB1 SEMA3D FLNC HLF NPR2 BIRC5 ZBTB7C HAGHL LPCAT2 EME2 SNPH CCN5 CHIT1 S100A2 RHEX MUC6 FGFR2 GSTP1 PLAC9 PRTFDC1 FGFBP1 ADRA1D CDC20 INKA1 GAS1 ARL4D ADCY5 UNC5B MMP26 CTNND2 LY6G6D CCK LENG9 ITPR1 NECAB1 WFDC2 SLITRK6 FGF2 GPX2 STAC2 MYORG CHST3 ITGA5 ENTPD5 GLYATL1 DNAH5 KRT19 TMEFF2 RAPGEFL1 REEP1 SLPI SLC25A27 EFEMP2 TRIM36 SLC26A6 COL9A2 PLIN4 TPX2 PI16 CRABP2 RRM2 MASP1 RAB3B CENPM PGR ANO4 YJEFN3 MKI67 UPK1A SLC2A5 ZNF750 CHST15 TGM1 PTGS1 SSTR1 CHST9 DLX2 KRT7 RAB17 TMEM35A F12 ABCC4 CPNE6 H4C8 INSYN1 NKAIN1 ARHGEF38 MCOLN2 DSC3 DAPL1 PLCL1 RNF128 FHOD3 PHYHIP SLC8A1 RGS7BP CTTNBP2 INSM1 PCDH7 TRPM8 DKK3 KRT15 ID1 SLCO3A1 ADGRG6 GABRP SOX7 TSPAN2 WSCD2 RAB9B MCAM TRIP6 MYOM1 FOXF1 DOK4 AOC1 FILIP1 NRK CENPN SCRN1 ZIC2 ACSS3 GSTM2 SFRP4 PCP4L1 S100A14 CCDC3 CYP27A1 ADGRA2 IP6K3 ARHGAP23 DAB1 MPZ HSD11B1 SPTBN2 HAAO AOX1 SMOC1 UGT2B4 LDAH NGFR MRAP2 GAL RALGAPA2 TRIM22 GSC MSRB3 SGCG TMEM37 CLMB ACTA2 FABP5 TLCD1 MYZAP FXYD6 FEZ1 RAB38 TPM2 NPPC TMEM184A SMPDL3B OTX1 SERPINF1 SIM2 GSTM1 CTHRC1 RPE65 SLMAP SCNN1A P2RY2 LRRN3 DES SHISAL1 SFTPA2 GSTM4 B3GNT9 PKIB ASCL2 JPH2 PTGS2 KIF4A PRKG1 PTGIS CTF1 CAPNS2 KCNMB1 SMIM10 B3GAT1 ANP32E KRT16 NRG2 ACOX2 SCGB1A1 PLA2G4A ERN2 SPEG B3GNT6 TSPAN1 ARMCX1 SEMG2 B3GNT8 GJB3 RBFOX3 SEMA6D KCNJ15 SERPINA11 DEFB1 ASPH TGFB1I1 MYBL2 DUOX2 FAM167A FAXDC2 PAQR6 CXCL6 BNIPL AHNAK2 FGF10 SLC4A4 STOM TBX1 VIT SDK1 MMP10 VAV3 ZNF655 KLF5 GOLM1 COLEC12 C7 TFF3 ASB2 DUOX1 DNASE2B CA3 CRABP1 EPHB1 IRX4 MAL ROR2 SNAP25 SRMS ADRB1 VCL HCAR2 GPR15LG SLC2A4 SERPINF2 KLK15 ANKRD65 PAGE4 SMR3B SLC18A2 SPINK1 CES1 LRFN1 MPP2 PDE5A PGCKA1 C16orf89 SFRP5 ITGB1BP2 ANXA2 TMEM132A WFDC12 FADS1 SOWAHA RAC3 RND3 GPM6A STX19 GPX3 TMSB15A RGS9 DEFB132 TUBA4A PRR36 CXCL17 ZFP36L1 PADI3 PRKCB IRAG1 CHP2 ID4 MMP9 PDPN PAEP MYH11 NICOL1 GJB4 B4GALNT4 KCNS1 RBP4 CAV1 GPR87 ARHGEF19 SLC2A9 PPP1R14B SBSPON TMEM47 ABCG2 PNCK ERG TMEM40 CNTFR PTGDS CLIP3 TTC6 PYCR1 AOC3 CAPG ANO1 ADM2 MAML2 NRP2 RPRM APOF HSPB7 NRXN3 ITGB4 MPZL2 GPM6B ARHGEF26 KITLG RHPN1 PHLDA1 CEACAM6 CNN1 BCHE FOXI1 PLLP C1QL1 CLIC6 DENND2B DPYSL3 PARM1 PCP4 PLA2G7 CCDC78 MZB1 FOLR1 PPARGC1A C1QTNF1 OR51E2 PDK4 G0S2 TMLHE KCNJ3 AHR TMEM45B STARD8 DKK1 SPON1 CASQ2 PRSS16 RARRES1 SPINK2 SH3PXD2B TUBB2A IL33 RHBDL3 DAAM2 HOXB8
